Paper: PMC11662763
Gene lists read by software from the paper's tables and supplementary files (Rummagene). Names were converted to human gene symbols, whatever the organism studied; row order is not kept.

Column: 13062_2024_576_MOESM3_ESM.xlsx-Table_S1-Unnamed_1
Genes (46): CA9, CSF1R, CD79A, CD2, KLRD1, TAGLN, PDGFRB, SLC8A1, UMOD, FOXI1, CALB1, SLC22A8, KRT18, MS4A1, CLDN10, NKG7, CD14, CD68, KCNJ1, C1QB, VWF, EPCAM, GLYAT, CD3E, MZB1, MYL9, CLDN16, SLC4A1, NNMT, MIOX, GNLY, KLRF1, SLC26A4, SLC12A1, CDH5, KRT8, IL7R, ACTA2, ENG, COXFA4L2, ANGPTL4, ALDOB, PECAM1, CLDN8, CD3D, FXYD2

Column: 13062_2024_576_MOESM3_ESM.xlsx-Table_S3-Table_S3_Information_of_genes_in_module_turquoise_of_hdWGCNA
Genes (1226): MRPL34, PFKFB2, NDUFS7, PPP1R16A, ATP5PO, LAMTOR5, CHDH, APEH, TEX264, ATP5F1A, SNRPB2, CIB1, HYI, OXT, PARG, MRPS26, PCYT2, MRPL1, CMTM8, ABCF3, RPA3, DCPH1, SERF2, TMEM256, ANTKMT, SNX5, TMEM160, SLC7A9, PCCB, NDUFS3, C1D, AK3, PGPEP1, SLC7A8, CAPZA2, UQCRB, PSMD9, TMEM53, PSME2, NREP, MRPS23, CCS, FMO1, RNH1, AZGP1, MT2A, RENBP, LYPLAL1, AP5M1, CHCHD5, NDUFAF5, SLC25A1, MDH1, GALT, MKKS, TTC36, LANCL2, NAXE, TSTD1, G6PC1, UQCRQ, ELOB, PHYHIPL, GPX1, CMBL, MT-CO3, ANGPTL3, MSRB1, ABCC6, TEX30, SLC23A1, CYC1, FMO4, SLC12A6, ELP5, DDT, PSMD8, EXOSC4, VTI1B, POLR2I, COPS6, AGPAT3, RBP4, NDUFA10, POLDIP2, COX17, GPT, IFT43, KIF9, MAOA, AP1M2, TPGS1, ARL2, DMAC2L, GSTO2, ACP5, RNF181, ERH, GLYCTK, NDUFA13, FRG1, KYNU, TBC1D13, SKP1, UPB1, HINT1, CBR4, UXT, ZNF593, CLTRN, ALDH7A1, MTIF3, GON7, PTH1R, UROS, AP1AR, PMPCB, WDR18, SORD, NDUFA6, CFDP1, ATP5IF1, ROGDI, GPR160, PPCS, PRDX3, SLC16A4, ETFB, ASPDH, FUZ, CFI, PDHA1, SMS, NDUFA7, MTHFS, HSD17B14, ITM2B, SMLR1, CAMTA1, NDUFB1, UGT2B7, NDUFA1, PCGF2, TDP2, PMPCA, SMIM22, DAD1, MPST, GABARAP, CASTOR1, HINT2, RABGGTB, SLC25A53, NFS1, ATP5F1B, AOX1, MRPS34, ZCCHC9, POLD4, XYLB, ACY1, TXN, TRAPPC2L, MCUR1, C22orf39, GATD3, TSFM, NDUFB8, EHHADH, COXFA4, ATP6V1F, CHTF8, SLC33A2, DECR1, PSMC1, NTMT1, WDR83OS, MIOX, LRRC43, ABHD10, TOLLIP, POLD3, NDUFV2, EMC3, PRDX2, XAB2, TKT, TRAP1, CYP2B6, CTSB, ATP5MK, TIMM13, GSTZ1, SDSL, ENOSF1, KYAT3, PRDX5, MGMT, MRPS31, SSU72, CD164, COX6A1, MRPL55, RTRAF, KIAA1191, ZNF480, ZFAND6, NIPSNAP3A, MECR, NDUFA2, GABARAPL2, COX7A2, SF3B5, RPUSD3, VPS29, FBXO4, SCRN2, TCEAL8, ACADS, ROMO1, ASB9, SHMT1, DEPDC7, CA11, XPNPEP2, PRKCE, MRPL16, MGST2, FABP3, A1CF, MRPL57, ATP5PF, PSMC4, PSMA2, PET100, CTXN3, MSH3, AP2S1, MAN1A1, CLYBL, PSMC3, SLC25A38, GCDH, NPC2, GPC3, L3HYPDH, PPA1, ST3GAL1, PEX3, MED11, YBEY, AOC1, AGMAT, BLCAP, RNF212B, THOC7, ACAT1, ACAD8, C18orf32, MRPL13, AIF1L, EMC9, COX4I1, PLEKHJ1, ATP6V1E1, MYOM2, NAPSA, NECAB2, MIX23, BAG2, TUFM, GFER, SLC13A2, TXNDC17, SRP14, TMEM167A, NPL, EIF3K, PSME1, ASPA, COPS9, PSMG1, PAQR7, MAT2B, AKR1A1, COX16, ZNHIT1, SURF1, KGD4, AIFM1, HMOX2, TMEM174, NDUFB3, FBP1, IDH3B, LRRC28, CISD1, PLG, EDF1, DCAF11, COX6B1, BIRC2, CALML3, STMP1, DNMT3L, DYNLRB2, SFXN2, AMFR, DDX24, SLC2A9, GPT2, FUOM, ZCCHC10, AURKAIP1, MT1H, DBI, TMEM141, SMIM19, LAMTOR4, SGPP1, ALDH4A1, ASMTL, PTGR1, PRADC1, FIS1, WLS, AK1, PHYH, HSD11B2, SLC34A1, CLPP, SLC6A13, UBE2G1, EPB41L3, DCAF13, UBE2E2, PCK2, PLCXD2, AQP1, MRPS35, NDUFAF4, TUSC2, MRPS2, PAH, ACADSB, ABRACL, SLC25A26, MICOS10, NDUFA3, GOT2, ENDOG, ANAPC13, SRA1, COX7C, SDHD, ATP5PB, OSTF1, PC, MRPS18A, ETV5, BPI, DHRS1, SLC22A11, SLC38A6, BIN1, SLC25A11, ECI2, ANXA9, SLC7A7, SWI5, LRRC19, TFCP2L1, VRK1, MT-CO2, LAD1, SESN3, NAA10, MRPL50, GHITM, COMMD8, HMGCL, NPRL2, CZIB, PDK2, MTLN, IER3IP1, RPL26L1, TRIM63, GPR155, BBOX1, AGXT2, ABHD14B, SLC16A9, REX1BD, TZMP1, TPMT, GLS, ACOX2, ANXA6, FBXO21, BOLA2B, GPAT3, LDHB, GCSH, HADHB, RGS3, PCBD1, EPHX1, SKIC8, NME1, TINAG, MRPL47, ZNF717, SUCLA2, ABHD14A, GSKIP, CCL15, CINP, MRPL19, TPRG1L, ATP5F1C, TMEM219, TSKU, ISOC2, PTRH1, PSMA4, NPR3, COX20, ALDH6A1, SPCS1, MICU2, COX7B, PRDX6, FTL, SIGIRR, MRPS7, SLC44A4, TRAPPC9, UQCRFS1, MSRB2, TCAIM, ACOT13, MRO, FABP1, EPHX2, POLR2L, RFFL, TONSL, PEPD, NDUFB4, UCHL3, CLDN10, ATOX1, RWDD1, LARP4, GDA, OSGEP, MRPL53, CRYZ, GSTO1, SERPINB6, RPS27L, MRPS11, CRYM, PDZK1, CETN2, MRPL20, MRPS28, PSMD6, NSMF, CMC2, NDUFB10, AKR7A3, GCH1, PIPOX, MTCH2, RTKN, MME, MCCD1, DLST, CA4, SELENBP1, PLGRKT, ALDH1L1, ATP6V1B2, ATP5ME, TM7SF2, MRPL2, ITGAE, SUSD2, UQCRC2, BKGD, SLC22A6, UROD, COX5A, SLC25A10, SLC5A2, TALDO1, UGT3A1, GLOD4, SDC1, DAB2, HADH, PSMB5, PSMB1, IVD, SETD9, DDC, KCNK5, HDDC2, ACOT2, PCCA, ISOC1, LDHD, EIF6, NUDT16, ZSWIM7, LAPTM4A, SPNS3, ATXN7L1, TMEM82, MRPL21, UBB, ALKBH7, SLC36A2, MT1HL1, HACD3, OXLD1, NHERF1, PSMB4, PSMA7, GOSR2, ABAT, FDPS, TST, GSS, NDUFAF3, AGMO, ADH5, MED21, UBL5, MPP1, PHYHD1, MRPL27, DNAJC30, BLOC1S1, CHMP2A, PIGR, C1orf50, GDPD3, BLVRB, ECHDC2, SLC27A5, TMEM177, SAT2, TIMM8B, CTSA, TRUB2, MORF4L1, ALDH1B1, NDUFB11, BHMT2, UQCC3, ESRRG, BPHL, GOT1, APOH, PMM2, SLC2A4RG, IDH1, GGCT, PLCL1, USP2, DHRS4L2, PHGDH, LYPLA1, CMC1, TCEA2, MAPKAP1, DDX10, SELENOO, C1QTNF12, SUCNR1, ALAD, COMTD1, IDH3G, GEMIN6, HEXIM2, TMT1A, MT-ND5, PSMB3, GLOD5, TAGLN3, RWDD2B, CHCHD4, LAMTOR2, ACAA1, SLIRP, SLC25A48, PBX1, ACOX1, NAT8, SH3KBP1, NUDT7, ECHDC1, TBC1D1, FUT6, HPGD, UBE2W, SRP9, CDH16, ACSF2, B9D1, ACSS2, BCKDHB, PCP4, LGMN, PSMA3, CLEC11A, ATP5PD, NDUFS2, HPD, RIDA, SLC13A3, SAT1, ADK, COLEC11, SNX4, FKBP2, TTR, MRPL41, AMT, FBXO7, FXYD2, HDAC6, ISCU, TRIM6, PQBP1, TTC38, POLR2G, MRPL37, PCK1, NUDT16L1, SELENOW, SPA17, MED31, ACY3, CRYL1, ASB15, HSDL2, SCAND1, ACAA2, CCDC159, TRAPPC6A, OCEL1, MIF, MYL3, HNRNPH2, SDHC, ACOT8, ASS1, SDHAF3, UQCRC1, MRPS15, MRPS33, NIPSNAP1, APOC3, ZNHIT2, SNRPD3, CHCHD1, WIPI1, TSEN15, SSNA1, PANK1, SLC25A5, MPC1, PIN4, ARPC4, GNPDA1, EBP, HAGH, RNASEH2C, EAF2, NDFIP2, DSTN, TRMT10A, ATP5MF, MRPL46, MCRIP1, GAMT, ANKRD46, CHP1, ATP5MJ, HGD, DPEP1, ZNRD2, DPYS, MRPL4, MTFR1, GATB, MRPL12, CTSH, RHOC, MBIP, TMA7, ANKS4B, MRPS16, UBE2V1, MRPS21, PLPPR1, EIF5A2, CSNK2B, ACO1, GATM, TXNRD2, NDUFA8, MORN2, UBA52, HAO2, SLC6A19, ATPAF2, IFT88, EAF1, ILF2, STAU1, MT-ATP8, FAH, GK, PFDN6, PSMA5, PGLS, NUDT8, GPX3, ECH1, LIN52, NDUFS8, FAAP20, BDH2, MRPL17, GLYATL1, TRNT1, SERPINI1, SLC2A2, SOD1, HNF4A, DHRS11, SLC51B, SLC67A1, BBOF1, PSMG3, NDUFB6, DHX30, ADH6, GLRX, MTX1, ARL8B, ALDH9A1, ATP5MC3, PPIA, PBLD, CALML4, KIF22, RMDN1, MCTS1, NAPEPLD, METTL1, RAB18, LSM3, SAMM50, ATP5MGL, NDUFB5, MACROD1, SLC25A39, PNPLA4, MRPL40, NIT1, ECSIT, SLC17A1, TRAPPC1, AP2A1, SUSD3, CALM1, TIMM17B, PRAP1, SEMA3B, ANPEP, NDUFB7, FDX2, TFDP1, LGALS2, MRPL28, VPS28, LAP3, SPATA24, EIF1AY, RAB5C, RNF152, UBALD1, SAP18, STRADB, EIF4EBP2, ECHDC3, SNU13, SLC25A3, SLC39A4, NMRK1, ARPC5L, GPHRB, NOL4L, ENTPD5, PARK7, KLHL18, COQ6, ETFA, RABAC1, PLD1, C15orf40, ENY2, MT-ND4L, OGDHL, AMDHD1, ALDH5A1, MDH2, PPA2, MTRES1, CUTA, FAM162A, BBLN, SLC39A5, AKR7A2, GLUD1, ARSL, PXMP2, MGST3, ALDH3A2, HIBCH, GJB1, GLYAT, GALM, DHDH, SPX, NDUFAF2, CDK5, HYKK, DUSP15, VDAC1, PTPMT1, CRAT, SURF2, ACO2, PTOV1, MSMO1, TACO1, TUBG1, DENND10, EFHD1, AKR1C3, MRLN, SMDT1, MRPL23, APOM, KCNJ15, GGH, COPE, DYNLRB1, TBC1D7, BRK1, HSD17B10, COX14, CLIC4, PUF60, SAR1B, ATP6V1G1, CDHR5, GSTA1, SUCLG1, LHPP, TFB2M, HDIP1, FOLH1, HSD17B8, ARL3, PRODH2, MICOS13, ALB, CNN3, TECR, ASPSCR1, FCGRT, CUBN, PSMB6, SFXN1, FYN, FAHD2A, UQCR11, SLC1A1, COX6A2, MT1E, HYAL1, GADD45GIP1, PEX11G, RBKS, GPD1, CHCHD10, NQO2, CISD3, SLC13A1, NDUFA9, NUDT22, CA2, POMP, CLTB, CLTA, GET3, LRMDA, EIF4E, FAABTP, DYNLT3, SLC25A13, AUH, NDUFAF1, BHMT, DMGDH, EIF4A2, CDC37L1, OAT, GFUS, PPM1A, PPP1CA, CIAO2B, COMMD1, EIF4E2, AQP7, CYSTM1, HDDC3, NAA38, DCTN3, SEC13, IARS1, TM4SF5, ETNK2, NDUFV1, ATP6V0D1, NDUFV3, BCAS3, PRKAR1A, GTF2H5, SLC46A3, AFP, APOE, QPRT, PCSK1N, CYP27A1, RBP5, GCHFR, ATP5MC1, MT1F, DHRS12, GSTM4, TMEM230, SLC43A2, ELP6, HIGD1A, NEURL2, NARS1, NDUFAB1, ESD, ANAPC15, HACL1, IYD, QDPR, TMEM120A, NKIRAS1, SCOC, PROC, CYP4F2, GALK1, ZNRF2, HAAO, CXCL14, PHPT1, FAM177A1, ESRRA, RAB11FIP3, ACADM, AIMP2, PCTP, NDUFB2, PRR5, HOXA9, MCRIP2, GALE, AK4, COQ9, ARG2, ZDHHC2, TCEAL4, DNPH1, ATP6V0E2, CHLSN, AGXT, FBXL15, ADSS2, ALDH8A1, ATP6V1D, NT5E, DLD, NPHP1, MOCS2, NXNL2, SLC22A12, ASL, PLEKHB2, TRAPPC5, MTG2, SUCLG2, MT1G, SYPL1, AK2, ADRM1, PHB1, SELENOH, DIO1, SERPINA6, FN3K, TRMU, CST3, NDUFC1, DAO, SLC16A12, LACTB2, PLAAT2, ARHGAP24, NOSIP, SLC30A9, SIVA1, FBLN5, SLC27A2, PALM, ZNF814, SMIM24, OTUB1, MRPL24, COX8A, NUDT6, ACOT4, TKFC, DCXR, DDAH1, KPNA3, SDHB, MCAT, COX6C, GSTK1, SH3YL1, GLRX5, SLC22A8, PGD, MRPL35, SOD3, NIT2, NOAZFP, GGACT, MRPS25, KMO, MRPL54, CCDC51, DECR2, FHIT, COX11, EIF1B, NDUFA11, RFK, PRDX1, MT1X, SLC22A7, CYP17A1, NDUFC2, COX5B, COA3, PSAT1, CHMP2B, SLC30A2, AVP, AMN, EIF4EBP3, CYBA, MT-ND3, PDHB, NAPRT, TRAPPC4, SLC4A4, COTL1, C1QBP, APOO, AP1S1, ACOT7, POP5, HIBADH, SELENOP, GRPEL1, UBA3, SMIM1, ACSM2B, WDR72, GSTA2, FDX1, RBM42, RPS4Y1, APRT, CFL2, ALDOB, COQ4, MORN4, PNP, DYNC1LI1, SLC5A12, UPP2, DNAJC15, ATP5MG, PDZK1IP1, RAB29, THAP4, REEP6, ATPAF1, COMMD10, HSD17B11, SPRYD4, MCEE, ATP5F1D, ADI1, CAT, IDNK, HDHD3, GLTPD2, ISCA2, HSPA8, OGG1, UTP4, PPP6C, RANGRF, NINJ1, MRPL52, MOB1A, DGCR6L, MYL12B, PEBP1, NDUFB9, PRLR, NEDD8, DMAC1, SLC47A2, MCCC2, HOGA1, NDUFS6, DMPK, RPP25L, TSPAN1, FAM151A, PFN2, GIPC2, CFAP68, ST13, MYCBP, SNX30, ABCB1, PSMB7, PPDPF, SOSTDC1, GPR137B, AFM, SLC34A3, PTGES2, ERI3, RGN, ECHS1, MSRA, RBPMS2, GPS1, ATP5F1E, FH, BTD, FOLR1, FXR1, ERICH4, DNAJC12, COMMD4, SPMIP6, SH3GL2, SUGCT, UQCR10, PNKD, POLR2K, SDR39U1, RNF186, AHCY, CYP4F3, KL, GCAT, DIABLO, DPM3, SCD5, ALDH2, PSMC5, CHURC1, TFEC, TOMM5, THY1, DHRS4, CHMP5, NHSL2, ESPN, NOX4, UQCC5, LSM4, GRHPR, PHKG2, IQSEC2, HMGN5, CYB5A, FTCD, KHK, VCF2, SCP2, UQCC2, FBXO9

Column: 13062_2024_576_MOESM3_ESM.xlsx-Table_S4-Table_S4_Information_of_genes_in_module_purple_of_WGCNA
Genes (453): HPD, TRPV5, CPT2, FSTL4, KRT85, CRYM, MYOM3, PLCD4, GGACT, PRODH2, UGT3A1, ADI1, ASB15, SLC22A8, HOGA1, ENOX1, COL19A1, UGT1A9, ACOT4, ANKRD63, GK, TMEM82, ACSF2, SLC5A2, PTPRD, HAGH, SLC26A9, LPA, NQO2, AQP11, ACOX2, FOXE3, STRIT1, SLC4A4, SLC25A34, CTXND1, KLF15, PCK1, QDPR, GRTP1, GPT2, HAO2, SLC6A19, SLC13A3, MAIP1, MYL3, PLAAT2, DDAH1, TTC29, TINAG, PROZ, ALDH4A1, SERPINA5, CRYL1, SLC13A2, SMLR1, MAP6, SAT2, SOST, HGD, FMN2, ANKS4B, NXPH2, ABCC6, STRA6, VIL1, GIPC2, MUC6, PC, MAB21L4, PLCH2, PLG, WNT8B, GRIK2, TYRO3, SUSD2, EMILIN3, CTSV, MYBPH, TKFC, GCDH, HADH, MAPK4, ECHDC3, SLC7A9, CDHR5, NFASC, BHMT2, SLC16A13, GDA, KCTD8, DPYS, ECRG4, RNF212B, GCHFR, ZNF804B, BPHL, KIRREL2, CCL23, AOX1, TRIM6, TUBAL3, ACY3, INSRR, SLC22A12, GLYAT, NOS1, TST, SCRN2, GPHRA, AQP1, ADAMTS16, PBLD, SLC7A7, SLC25A48, CPNE4, PKLR, PIPOX, ALDH1B1, KCNG2, GALM, AFM, HIBCH, SRARP, ARMH4, IDNK, SLC30A8, PMP2, PROC, SHBG, ACSS2, SLC34A3, CYP4F2, GSTA2, PLP1, MT1H, HYKK, CTH, ADAMTS19, KLK6, SLC13A1, ALDH7A1, GPX3, AGXT2, NHERF1, MRLN, ENPP7, ACOT13, C1orf115, GSTA1, RGN, GATA5, CRB2, GJB1, SIGIRR, ACSL6, ANGPTL3, EHHADH, ALDH2, NUGGC, SLC6A17, ACP3, LHPP, NPHS2, LAMTOR5, SLC22A24, DIO1, SLC25A10, HMGCL, SYN2, ECI2, BBOX1, EPHX2, LRRC43, SLC47A2, SLC34A1, CYP2B6, ACOX1, CLTRN, DACH1, BHMT, TACR3, LOC102723475, SLC12A3, GLYATL1, AGMAT, SLC39A5, SORD, SLC5A7, RIDA, TAC1, ERICH4, AKR7A3, APOM, CA4, AZGP1, CR1, IYD, PNPLA1, FUT6, WT1, AQP7, TM4SF5, IL17RB, SORCS1, NPHS1, SLC7A8, SERPINA6, ASB10, HMX2, MYLK3, GPD1, PDZK1IP1, CYP27B1, SCN7A, ARSF, UCN3, CMBL, TTBK1, VSTM5, HECW1, GATM, OLFM3, SLC39A4, SLC25A42, KCNJ15, AKR7A2, PSAT1, SLC3A2, KLK5, OTOGL, SLC37A4, MTNR1A, ACO1, DAO, SHMT1, LDHD, SUGCT, FBP1, HPCAL4, NOX4, ECHS1, PCK2, UPP2, TCF21, HPN, FGF1, NIT2, FN3K, C3orf85, NDNF, CLIC5, SH3GL2, REEP6, ALDH9A1, CRYZ, KLK7, ASPDH, PLA2G12B, RSKR, MT1G, NPR3, CTXN3, CDKN1C, TMEM207, UGT2A1, C11orf97, DNAJC16, CALB1, MSRA, MSRB1, FAHD1, HNF4A, PHYHIP, G6PC1, CSDC2, KCNK10, FUT3, CYP4F3, MT1F, BPI, MCCD1, FMO4, DLGAP1, ALDH1L1, MME, IGSF11, GMNC, PCARE, TMEM52B, CLEC18C, IL33R, AHCY, TRPM6, SLC2A9, BKGD, PDZK1, GRHPR, ENPP6, PDK2, SFRP1, DDC, LGSN, NTNG1, TGFBR3L, HDHD3, PTPRO, DPEP1, QPRT, LYG1, ABAT, LOC102724652, ALDH8A1, SLC23A3, SLC16A9, CALML3, GLTPD2, MTARC2, ETNK2, EAF2, GPHRB, ABCA8, GJC3, VSIG8, PNPLA3, LGALS2, GLYCTK, MIOX, DMGDH, PCYT2, XYLB, TMEM106A, GGH, OLFM4, ESPN, GCM1, IHH, PLA2R1, ACMSD, GPR50, CRHBP, CHP2, SLC16A4, MACROD1, FABP1, HNF1A, CR2, AK4, ACAA1, NPNT, DHTKD1, NGEF, CDH9, GJA3, ALDH3A2, ADH5, FAM151A, ACADM, FTCD, ADH6, TTC38, ALS2CL, GLOD5, MICU1, MRO, PM20D1, DHDH, DDN, SLC17A1, FMO5, SLC5A12, CDH19, AMN, SLC30A2, RIPPLY1, TRPM3, CLDN16, SLC5A11, SLC36A2, NT5C1A, CYP4A11, TMEM174, SLC22A6, RAET1E, PTH1R, SUCLG1, ADGRG5, TNNI1, MOGAT2, SLC23A1, XPNPEP2, LCE2D, AKR1A1, RALYL, ALAD, SLC7A13, PEPD, SMIM35, CYP4A22, SLC26A4, NECAB2, SUCNR1, KHK, GNPDA1, CHRNA4, AGTR2, SPHK2, SLC22A7, DHRS4, SLC22A11, ALDH6A1, SMIM24, MYCN, ALDOB, MYOZ2, KL, OR2T6, LEAP2, ACAA2, RBP5, DEFB106A, GLDC, PLPPR1, AMDHD1, RAB29, SLC1A1, PXMP2, SMIM32, SLC22A13, CA10, SLC26A1, TCF24, NAT8, NYX, SLC27A2, ACADSB, TPRG1L, FRMD1, SPTB, VDR, SLC5A10, TREH, CPNE6, UGT2B7, DCXR, ASS1, SLC28A2, HAAO, TPMT, NAPSA, UPB1, ABHD14A-ACY1, ACSBG2

Column: 13062_2024_576_MOESM3_ESM.xlsx-Table_S5-Table_S5_Results_of_univariate_cox_regression_analysis_of_TMRgenes
Genes (142): ACOX1, SMIM24, ECHDC3, ACO1, GATM, AGMAT, EAF2, FBP1, AQP1, ABAT, CTXN3, GIPC2, HGD, KL, SLC13A1, SLC34A3, MYL3, CMBL, AK4, SUCLG1, PCK2, GLYATL1, CRYL1, SLC22A7, PCYT2, DDC, SLC22A8, HAGH, GPX3, FABP1, ALDH1B1, SLC5A12, IYD, SLC2A9, SORD, SLC4A4, ECI2, TMEM82, HAO2, AFM, BHMT, GALM, TTC38, DHDH, SLC13A2, ALDH1L1, BPHL, AMN, TINAG, MSRA, GRHPR, TKFC, SLC22A12, NAT8, SLC34A1, ACOT13, G6PC1, UGT2B7, GK, SLC22A6, MIOX, SLC47A2, FAM151A, HNF4A, ALDH3A2, SLC16A9, PDK2, RBP5, IDNK, DAO, ADH6, SLC27A2, ALDOB, GLTPD2, AGXT2, ECHS1, KCNJ15, PDZK1, ALDH9A1, HIBCH, ASPDH, SUGCT, PXMP2, RAB29, LGALS2, SLC6A19, ACAA1, BKGD, GLYAT, QDPR, HOGA1, PEPD, ESPN, TPMT, HMGCL, PRODH2, AHCY, SHMT1, DMGDH, TMEM174, PCK1, ETNK2, BBOX1, CRYZ, GJB1, TST, ACOX2, AKR1A1, ACAA2, ALDH2, PTH1R, MME, DHRS4, ALDH6A1, HDHD3, PLG, CRYM, GPD1, FN3K, UPB1, ALDH4A1, SLC39A5, ALDH7A1, PBLD, KHK, SLC7A9, QPRT, FMO4, EHHADH, EPHX2, LAMTOR5, APOM, FTCD, DPYS, ACADM, NAPSA, ACY3, DDAH1, AKR7A2, NPR3, AKR7A3, ADI1
